Source: Rummagene, which extracts columns of genes from supplementary tables. Genes are given as human symbols even where the study used another organism, and not in the table's order.

Genes (7): ATP6V0A4, AGXT, SLC4A1, GRHPR, SLC5A1, CLCN5, SI
Column: v1.xml-Table_2-Gene

Paper: PMC13606788
